Paper: PMC4525297
Gene lists read by software from the paper's tables and supplementary files (Rummagene). Names were converted to human gene symbols, whatever the organism studied; row order is not kept.

Column: emm201539a.nxml--Gene_symbol
Caption: the expression of 32 genes and inhibited the expression of 31 genes in hADSCs (**Table 1**)  Partial list of genes of which expression are regulated by miR-103a-3p-overexpress hADSCsSMPD1CDK6MT1MUNC84BMT1EGREM2DICER1TRIAP1VCAM1GRNCUL4AUBE2CS1PR3BIRC5IL6IL13RA1ARNT2UBE2G1CANXNDUFB5RRAS2ANKRD37TPMTYWHAB
Genes (24): MT1M, ARNT2, GRN, CANX, CDK6, DICER1, YWHAB, S1PR3, VCAM1, UBE2G1, NDUFB5, GREM2, SMPD1, RRAS2, TRIAP1, IL13RA1, TPMT, CUL4A, UBE2C, ANKRD37, SUN2, BIRC5, IL6, MT1E
